Paper: PMC12609498
Source: Rummagene, which extracts columns of genes from supplementary tables. Genes are given as human symbols even where the study used another organism, and not in the table's order.

Column: ijms-26-10321.nxml-Table_1-Autoantigen
Genes (5): DPYD, ENO2, GAD2, TPO, VRK2
